Paper: PMC7266295
Gene lists read by software from the paper's tables and supplementary files (Rummagene). Names were converted to human gene symbols, whatever the organism studied; row order is not kept.

Column: pone.0233884.s007.docx-0-List_of_Myogenesis_ID_M5909_genes_with_core_enrichment_in_2_datasets_GSE20685_and_GSE23720
Caption: the core enrichment of the gene set in both GEP datasets is shown in **S5 Table**  List of consensus genes contributing to the enrichment of Myogenesis gene set (Hallmark ID: M5909) according to TRPM4 expression in breast cancer datasets (GEO ID: GSE20685 and GSE23720).(DOCX)  Click here for additional data file
Genes (63): SMTN, ATP6AP1, SGCD, ADAM12, DES, BDKRB2, MEF2D, DMPK, SGCA, SH2B1, PVALB, TCAP, ACTA1, ENO3, COL3A1, VIPR1, ABLIM1, GAA, TNNT1, TGFB1, ERBB3, AKT2, AEBP1, BHLHE40, STC2, IGFBP7, SORBS3, RIT1, SYNGR2, REEP1, AGRN, SPTAN1, CASQ1, CASQ2, CKB, LAMA2, FLII, NQO1, CRAT, PGAM2, PLXNB2, OCEL1, COX7A1, COL1A1, PDLIM7, CSRP3, TAGLN, AGL, MYO1C, CACNG1, COL6A3, COL6A2, FST, ITGB5, MAPRE3, ITGB1, GADD45B, ADCY9, SPDEF, FHL1, TSC2, PPP1R3C, HRC

Column: pone.0233884.s006.docx-0-List_of_Estrogen_Response_Early_ID_M5907_genes_with_core_enrichment_in_all_3_datasets_GSE54002_GSE20685_and_GSE23720
Caption: cancer datasets for Estrogen Response Early, Estrogen Response Late, and EMT gene set, respectively (**S4 Table**)  List of consensus genes contributing to the enrichment of estrogen responses (Hallmark ID: M5906 and M5907) and EMT gene sets (M5930) according to TRPM4 expression in breast cancer datasets (GEO ID: GSE54002, GSE20685 and GSE23720).(DOCX)  Click here for additional data file
Genes (107): EFEMP2, RABEP1, ECM1, MXRA5, TBC1D30, MAST4, AR, PGR, DCXR, MATN3, HES1, REEP1, KRT8, MYB, TTC39A, COMP, KDM4B, THSD4, PDZK1, COL1A1, TJP3, MYOF, HTRA1, XBP1, KRT19, PRLR, GREB1, CACNA2D2, LLGL2, STC2, PEX11A, THY1, CISH, SCNN1A, IGFBP4, GFRA1, P2RY2, DNAJC1, CYP4F11, KRT18, MYL9, CA12, SDC4, CAP2, ANXA9, SPOCK1, CLDN7, SULT2B1, COL11A1, PLXNB1, ELOVL5, ELF1, COL8A2, SCUBE2, ESRP2, PTGER3, FSTL3, CANT1, PMEPA1, INHBB, SLC37A1, AGR2, TFF3, COL5A1, COL6A3, WWC1, IGFBP2, FGFR3, GALE, TPSAB1, TFF1, SLC22A5, GPC1, DNAJC12, NHERF1, ADCY9, IGF1R, EMP2, RHOB, SEC14L2, OLFML3, RAB31, COL1A2, FASN, MAPT, FAP, ITGB5, BLVRB, MLPH, ST6GALNAC2, SLC1A4, TIMP3, RARA, MUC1, GFUS, LOXL1, SLC1A1, TPBG, ABAT, WFS1, PDGFRB, CXCL14, SYBU, COL16A1, PCOLCE, LRRC15, RAB17

Column: pone.0233884.s005.docx-0-List_of_Oxidative_Phosphorylation_ID_M5936_genes_with_core_enrichment_in_2_datasets_GSE10797_and_GSE20437
Caption: to the enrichment of these gene sets in both GEP datasets is listed in **S3 Table**  List of consensus genes contributing to the enrichment of Oxidative Phosphorylation (Hallmark ID: M5936), Adipogenesis (M5905), Fatty Acid Metabolism (M5935) and DNA Repair (M5898) gene sets according to TRPM4 expression in normal breast tissues datasets (GEO ID: GSE10797 and GSE20437).(DOCX)  Click here for additional data file
Genes (93): TAF6, DNAJC15, BCKDHA, POLR2E, NME3, NME4, NDUFA7, ANGPTL4, POLR2I, TST, ACADVL, ATP6V0B, POLR1D, CEL, FH, POLR2J, SLC25A10, SF3A3, UQCRQ, CANT1, TALDO1, ACAA1, GLUL, SURF1, POLA2, PHYH, RETSAT, EDF1, ADRM1, RAE1, NDUFS6, COX5B, ERCC1, HSD17B10, PFKL, GTF2F1, TIMM13, BRF2, UROS, ALDOA, AK2, DGAT1, NDUFAB1, PHB2, POLD3, COX6A1, NMT1, UQCR11, MIF, ETFB, VPS37B, NPR2, NDUFC1, EPHX1, ARAF, NTHL1, POR, APRT, PEMT, ERCC2, SSRP1, CA6, COX17, AAAS, TMED2, GMPR2, UROD, PEX14, ADSL, BCAM, ECHS1, SLC25A6, COX7C, IDH3G, TAF1C, MRPS12, GPX4, VPS28, SOD1, IDH3B, COQ3, HMGCL, NDUFA2, ECI1, PREB, PDHB, QDPR, ALDH2, ERCC3, MDH2, RALA, NDUFB1, GUK1
